Paper: PMC7528082
Source: Rummagene, which extracts columns of genes from supplementary tables. Genes are given as human symbols even where the study used another organism, and not in the table's order.

Column: 41598_2020_Article_73219.nxml--Gene
Caption: cohort presented with gait difficulties and on examination had sensory ataxia 100% (n = **2**)  Review of literature for each genetic sensory polyneuropathy subtype identifiedPOLG(a) Long-chain 3-hydroxyl-CoA dehydrogenase deficiency (LCHADD) with hypoketotic hypoglycemia and fatty liver in children20;(b) Mitochondrial Trifunctional Protein (MTP) Deficiency: hypoglycemia, cardiomyopathy and sudden death at the age of 18 months21;(c) Children with complete MTP deficiency with neonatal dilated cardiomyopathy or progressive neuromyopathy20;(d) LCHAD deficiency in 3 families where children had sudden death or hypoglycemia and abnormal liver enzymes (Reye-like syndrome)22;(e) Recurrent rhabdomyolyses, myoglobinuria, neuropathy, distal muscle atrophy, exercice intolerance, Neuropathy (axonal, sensorimotor), distal muscle atrophy, elevated creatine kinase23;(f) Lethal types: hypotonia, coma, cardiomyopathy, cardiac failure24,25;(g) Acute metabolic problems with infections, rhabdomyolysis, peripapillary chorioretinal atrophy, diffuse granular appearance of the macular retinal pigment epithelium26(a) Growth retardation, hypotonia, and cerebellar ataxia27;(b) 2 siblings showing combination of childhood-onset cerebellar ataxia, dystonia, and sensory axonal neuropathy, no cognitive defects, different from typical respiratory chain disorders28;(c) Four subjects with childhood hypotonia, areflexia, ataxia, dysarthria, dystonia, and sensory neuropathy29;(d) Sensory-dominant axonal neuropathy, static encephalopathy, mild muscle weakness of bilateral legs, dysesthesia, dysarthria and intellectual disability, no cerebellar abnormality30(a) Early-onset hypotonia, psychomotor retardation, brain abnormalities including corpus callosum agenesis, gyral defects, and ventriculomegaly, sometimes neonatal distress, metabolic acidosis, encephalopathy31,32;(b) Two siblings with progressive encephalopathy, dystonia, leucopenia, and neutropenia, lactate elevation in cerebrospinal fluid, high fumarate excretion in urine, tricarboxylic acid cycle and fumarase deficiency33;(c) Male infant with mitochondrial encephalopathy, onset age 1 month, failure to thrive, developmental delay, hypotonia, cerebral atrophy, lactic and pyruvic acidemia, fumaric aciduria, glutamate and succinate oxidation defects in skeletal muscle mitochondria, death at 8 months age34;(d) Mental retardation, onset age 6 months, hypotonia, microcephaly, delayed development35; mild hyperammonemia in fumarase deficiency36;(e) Childhood dementia, generalized seizures, psychomotor deterioration, fumaric aciduria, death at 7 month age37;(f) Patients (20 months-12yrs age) in a large consanguineous US family: developmentally retarded, no language development, most are unable to sit/walk, macrocephaly, ventricular enlargement, polymicrogyria, frontal horns angulation, decreased periventricular white matter, small brainstem hypotonia, seizures, status epilepticus, frontal bossing, hypertelorism, depressed nasal bridge, an [...]
Genes (10): ATM, ATXN2, COX20, FH, FXN, GAN, HADHA, POLG, SPG7, ZFYVE26

Column: 41598_2020_Article_73219.nxml--Gene_involved
Genes (6): ATM, ATXN2, FXN, GAN, POLG, ZFYVE26
